Paper: PMC9980636 (part 2 of 2)
Source: Rummagene, which extracts columns of genes from supplementary tables. Genes are given as human symbols even where the study used another organism, and not in the table's order.

Column: KEPI_A_2139067_SM6382.xlsx-Supplementary_Table_S5-Supplementary_Table_S5_Tissue-specific_Epigenetic_regulators_ERs_in_amniotes
Caption: Supplemental Material  Click here for additional data file
Genes (72): PRKCB, CHAF1B, HNF1A, PRKAA1, CUL3, USP44, GADD45B, TAF5, RAD51, USP49, AURKA, ACTL6A, SMARCD3, DOT1L, SMYD2, NPAS2, APOBEC2, CIT, TOP2A, EYA4, DR1, UIMC1, DNAJC1, MAPKAPK3, SMARCA5, PHF13, TTK, SMYD1, ZBTB16, SIRT1, SMCHD1, PDP1, MASTL, TEX10, NEK6, BAZ1A, PRKCA, A1CF, MTF2, WSB2, KDM5B, MBIP, ATAD2, EXOSC9, IDH1, PRMT7, ZNF217, AIRE, HELLS, CDK17, ARID2, CHD1L, BUB1, PRDM4, SFMBT2, PPM1G, PRKAB2, PRMT8, SAP130, KDM1A, GABRG1, RAD54B, SAP30, ASF1A, PRDM16, PRKAB1, UHRF1, SATB2, TDRD7, PCGF5, TDRKH, TRIM24

Column: KEPI_A_2139067_SM6382.xlsx-Supplementary_Table_S5-Unnamed_5
Caption: Supplemental Material  Click here for additional data file
Genes (25): RAD51, SMYD1, PRKCB, TOP2A, CIT, BUB1, KDM5B, USP44, MAPKAPK3, PRKAB2, HNF1A, PPM1G, SMYD2, PRMT8, SAP130, AURKA, DNAJC1, TTK, DOT1L, A1CF, PRKAB1, IDH1, NEK6, APOBEC2, SATB2

Column: KEPI_A_2139067_SM6382.xlsx-Supplementary_Table_S5-Unnamed_6
Caption: Supplemental Material  Click here for additional data file
Genes (31): CIT, KDM5B, TTK, SATB2, SMYD2, PPM1G, HNF1A, SMARCD3, MAPKAPK3, PRKCB, ACTL6A, GADD45B, BAZ1A, KDM1A, AURKA, UIMC1, A1CF, BUB1, ATAD2, TOP2A, USP44, TAF5, CUL3, RAD51, APOBEC2, TDRD7, IDH1, SMYD1, ARID2, SIRT1, PRMT8

Column: KEPI_A_2139067_SM6382.xlsx-Supplementary_Table_S5-Unnamed_7
Caption: Supplemental Material  Click here for additional data file
Genes (29): DOT1L, PRMT8, SAP130, SMYD1, APOBEC2, PRKCA, KDM1A, PPM1G, AURKA, DR1, BUB1, CIT, IDH1, GADD45B, A1CF, RAD51, HNF1A, UHRF1, WSB2, MAPKAPK3, SATB2, TTK, TDRD7, SMYD2, PRKCB, KDM5B, TOP2A, USP44, BAZ1A

Column: KEPI_A_2139067_SM6382.xlsx-Supplementary_Table_S5-Unnamed_8
Caption: Supplemental Material  Click here for additional data file
Genes (27): RAD51, CIT, USP44, SAP130, GABRG1, IDH1, UHRF1, TTK, TOP2A, AURKA, GADD45B, SATB2, ARID2, CUL3, PDP1, MAPKAPK3, BUB1, KDM5B, BAZ1A, PRKCB, PPM1G, A1CF, SMYD1, APOBEC2, ATAD2, PRMT8, HNF1A

Column: KEPI_A_2139067_SM6382.xlsx-Supplementary_Table_S5-Unnamed_9
Caption: Supplemental Material  Click here for additional data file
Genes (15): GADD45B, A1CF, MAPKAPK3, DNAJC1, APOBEC2, PRKCB, SMARCD3, SMYD1, SATB2, HNF1A, PRMT8, IDH1, CIT, PDP1, ZNF217

Column: KEPI_A_2139067_SM6382.xlsx-Supplementary_Table_S5-Unnamed_10
Caption: Supplemental Material  Click here for additional data file
Genes (28): SMYD1, TTK, RAD51, AURKA, USP49, GADD45B, NEK6, BUB1, PDP1, DOT1L, APOBEC2, SMCHD1, TOP2A, PPM1G, BAZ1A, ARID2, PRKCB, KDM5B, HNF1A, CUL3, PRMT8, EXOSC9, IDH1, PRKAA1, KDM1A, A1CF, SATB2, CIT

Column: KEPI_A_2139067_SM6382.xlsx-Supplementary_Table_S5-Unnamed_11
Caption: Supplemental Material  Click here for additional data file
Genes (26): PHF13, PPM1G, UHRF1, HNF1A, ARID2, BAZ1A, APOBEC2, TTK, NPAS2, EYA4, TOP2A, TEX10, TDRD7, SMYD1, SFMBT2, USP44, IDH1, PRKCB, KDM5B, PRMT8, A1CF, ZNF217, CIT, AURKA, BUB1, TRIM24

Column: KEPI_A_2139067_SM6382.xlsx-Supplementary_Table_S5-Unnamed_12
Caption: Supplemental Material  Click here for additional data file
Genes (29): AIRE, TTK, USP44, TOP2A, SMARCD3, ATAD2, PRKCB, PDP1, AURKA, CIT, SMYD2, PRMT8, PRMT7, A1CF, SATB2, SMYD1, UHRF1, PCGF5, BAZ1A, IDH1, ZNF217, USP49, ZBTB16, APOBEC2, MBIP, HNF1A, RAD51, TDRKH, BUB1

Column: KEPI_A_2139067_SM6382.xlsx-Supplementary_Table_S5-Unnamed_13
Caption: Supplemental Material  Click here for additional data file
Genes (25): SATB2, MTF2, CDK17, CHAF1B, USP49, IDH1, RAD54B, MAPKAPK3, BUB1, SMARCA5, GADD45B, TOP2A, HNF1A, SMYD1, ZBTB16, PRKCB, APOBEC2, TDRKH, A1CF, ATAD2, TTK, PRMT8, SMARCD3, BAZ1A, KDM5B

Column: KEPI_A_2139067_SM6382.xlsx-Supplementary_Table_S5-Unnamed_14
Caption: Supplemental Material  Click here for additional data file
Genes (26): CIT, BAZ1A, BUB1, HELLS, PRKCB, CDK17, APOBEC2, TDRKH, CHD1L, SAP30, SMYD1, HNF1A, IDH1, A1CF, PRDM4, MASTL, TTK, SMYD2, SATB2, AURKA, UHRF1, ASF1A, PRDM16, PRKAB2, RAD51, TOP2A
